Paper: PMC11881426
Gene lists read by software from the paper's tables and supplementary files (Rummagene). Names were converted to human gene symbols, whatever the organism studied; row order is not kept.

Column: 13287_2025_4234_MOESM2_ESM.pdf-0-Unnamed_0
Genes (7): ADCY4 ADCY1 ADCY2 ADCY6 ADCY7 ADCY5 ADCY3
